Paper: PMC10250751 (part 1 of 2)
Gene lists read by software from the paper's tables and supplementary files (Rummagene). Names were converted to human gene symbols, whatever the organism studied; row order is not kept.

Column: Table_8.xlsx-Over_expressed_genes-Gene_Name
Caption: (C1022, C901, G266 and PCU-012) compared to cluster 1 (PCU-018) ( Figure 3B , **Supplementary Table 8**)  List of differentially expressed genes  Click here for additional data file
Genes (945): SCAPER, POTEI, TUBB4B, UNC80, BCR, PCDHB12, SALL3, PCF11, IQANK1, RNF144B, EP300, TESC, EHMT1, PNISR, UBR2, MATR3, APBA2, GSTA3, SPINK5, PLEKHA6, ARHGAP11B, TOM1L1, RNF20, CYBB, TRPM2, CCDC83, OR51D1, H4C15, CLASP2, SPINT2, FOXD4L3, HSH2D, ANKS1A, BCHE, CLINT1, KCNK5, THNSL2, NPIPA9, KCNN2, FKBP15, EFCAB8, ZNF107, MAB21L3, CLK1, KIF1B, SPRR2G, MDC1, GPR37, PTPN12, MEGF11, TEC, JMJD1C, KDM3B, MUC6, PKD1L3, PKP1, PLA2G4E, MUC16, TFF3, CLASP1, ADAMTS19, H4C12, WDR93, AP1M2, DSG2, KRT17, BIK, INPP5D, TRIP11, FLRT3, IL10RA, SOX2, TRPV5, LARS1, SERPINB5, H2BC12L, BRCA1, VWF, TMC7, PLA2G4D, HECW2, PDE10A, PHF14, CENPC, AZGP1, CEP70, ANKRD17, H2AC4, FYB2, FOXN1, TRAPPC9, RALGAPA1, OVOL2, TUBB8B, UBE3A, PAXBP1, BSPRY, CHD9, H2AC20, JUP, LUC7L3, AKAP9, MPZL2, TNFRSF21, TAF1, RICTOR, PLEK2, CDC73, CPLANE1, EIF2A, AREG, FLNB, JMY, CXCL17, TBC1D8, ATAD2B, ANK2, CDK12, FNIP2, FRYL, TTI1, PIKFYVE, NKD2, PCED1B, HIPK2, KLHL32, PCDHB13, FOXC2, SETD2, KRT81, SLC8A3, KLK12, SHISA6, SYNRG, H2AC19, MAGI3, CHMP4C, GALNT6, F2R, RPS24, EIF1AY, SDAD1, DNAJC12, TEKT4, UBR4, BIRC6, KBTBD8, SLITRK6, H2BC14, ALG2, CDS1, ADAMTS17, ATXN2, TUT7, RGPD4, DEUP1, PPT1, IPO7, OR52B2, KMT2B, GAREM1, CKAP5, PPFIA1, DSPP, C9orf153, NPIPA2, USP9Y, FAM120B, XK, TDP1, ZFY, PCDHA5, TTC8, PRPF8, ZMYM2, UBQLN1, CFAP144, SKAP1, AFDN, SUMO2, GOLT1A, MAP2K6, KLK11, MUC5AC, ZNF750, NBPF20, PLA2G4F, TPR, HUS1B, LCP1, OFD1, CST4, SYNCRIP, LCK, CATSPERB, PLIN5, DSP, LUZP2, AFTPH, TAF2, C3orf52, PCDHAC1, TFF1, RIMS1, LRRIQ1, EXPH5, THRB, LHX4, SLC52A3, SLC9A7, ARHGEF38, RPL21, KDM5A, GMDS, IRX2, ANXA8L1, NUP153, MED23, H2BC21, SMARCAD1, MAML3, SPTAN1, SHANK2, GAPVD1, EDARADD, MDN1, CASZ1, LIMCH1, MAGI1, CCZ1, SEC63, RGPD2, ST14, EIF3A, PHIP, GALNT3, ENTPD2, VAX2, OTUD7A, N4BP2, UBR1, ASPM, PCDHA4, LRRC70, LEMD3, MGAM, PCDHA13, RIOK1, PRRC2C, FAM50B, CABP4, PCDHB15, CIMIP2B, ABCA2, GPRIN2, RUNDC3B, TMEM125, FUT7, VWA8, RGPD5, DCBLD1, ZNG1A, SECISBP2, EXOC6, FFAR4, UBR3, FAM169A, KLHDC7A, HEATR5B, CLEC4F, SYTL5, NBPF12, MS4A18, ZNF292, KRT15, SPAG6, GPA33, ARFGEF3, WNK2, ANXA3, H2BC5, CFAP221, TSPAN13, GLYATL2, SPRR1B, TMC5, CSNK1A1, ALG8, BAIAP2L1, PLEKHA7, NBPF11, NF1, SLAIN1, SMURF2, ZNF845, IL18R1, PRAME, KDF1, P2RY1, H2AC18, RARS2, DHX36, RALGPS2, GOLGA6C, MSH3, TTLL10, CD207, AGR3, CLMN, GLYATL1, KRT1, SIPA1L3, EDN2, PLA2G10, F2RL1, MYH14, NRXN3, ASTL, PDS5A, RTN1, ZNF808, GFM1, NUTM2F, H4C11, ZP1, CEACAM6, NPIPB5, NOMO1, H2BC12, NOL8, KDM3A, TMEFF2, TSC1, LRATD2, B4GALNT3, ADGRL2, CHD6, MED13L, LRG1, NPIPB4, LONRF2, TUBAL3, NIPBL, DACT2, HECTD4, DYNLRB2, ATP8A2, ZBTB24, WDR11, ZNF525, SPRR2E, LRP5, LRRC31, SPEN, CNTNAP2, STK39, RC3H1, WRN, ENTREP2, HNRNPH1, EBAG9, PDZRN4, TSHZ2, INVS, KDM6A, TMF1, IKZF2, ALMS1, HHIPL2, PROX1, TLK1, RBM47, MFSD6L, WDR70, CTNND2, TMEM45B, ESRRG, KMT2C, SKIC3, SACK1H, DEFB1, CXCL8, SEL1L3, RASA1, ZC3H13, RHOH, TCEAL6, KNTC1, LARP1B, POTEJ, PRR15L, CLCA2, BARX2, CBLC, ANP32B, PRDM1, NPIPB11, BOD1L1, BTAF1, WNT7B, TNFRSF10A, GOLIM4, MEP1B, ZNF708, LRFN1, EPHA4, BCL11A, HTR3A, NR3C2, GPR152, C9orf152, VIRMA, KMT2D, KRT14, SHANK1, SPRR1A, NCOA6, ANKRD36, TRPM6, RAB19, ADGRV1, SCEL, CEACAM5, PRKG2, MAL2, VWA3B, HNRNPA1, KRT13, KMT2E, HNF1B, SPRR2D, UBN2, MYRIP, H2BC17, SDR42E1, WWC1, MALL, TRIM29, HUWE1, NCKAP5, PLA2R1, IQCF1, ATR, CTNNAL1, COG5, SEC16A, MDM4, SCAND3, ADGRG3, MMP10, CAPN9, BUB1B, LAMC3, IFNGR2, SEC23B, TET2, U2SURP, BLTP1, MAP3K21, H2AC12, RIPK4, CAPN13, RC3H2, RAB25, GPR52, PDE9A, RERE, ADGRG1, BPTF, HERC2, BRD7, ILDR1, ZNF28, ZNF160, WDFY3, DNAH5, ANKRD26, RAET1L, RNF180, SPACA4, PRR16, RBP4, GORASP2, CNGB1, NPY, CEP192, OGT, CREBBP, CDSN, SLC4A10, MUC2, F2, H1-2, ANO2, GPR27, CRISP3, ZNG1F, GRID2IP, MME, TSPAN12, SLC22A15, RBBP8NL, CFAP65, ONECUT2, ZNG1B, CEP63, VAPB, EPPK1, LAD1, KCND3, FBP1, GRHL2, RAPGEF2, LRATD1, NPIPB12, RPN2, F3, SPRY1, SYK, KLB, KIF21A, DYNC1H1, DSC3, ZBBX, PPP6R3, LYZL4, POTEE, TXK, CMTM8, SACK1D, GLOD5, PRDM2, RASGEF1B, HCAR2, APC, RALGAPB, ADGRG6, ECD, CEP104, MACROD2, LRRC37A2, CDC50B, SFMBT2, MMP1, KRT6A, IK, EFHC2, CFAP47, PHGR1, MUCL3, ORM2, ZC3H14, RAB40AL, AFF1, SMG1, CEP350, ATRX, MGA, MON2, RIF1, ADIG, RBM25, SON, MED13, KRT4, EMB, VAV3, NCOR1, TMPRSS13, SLITRK4, NKX2-1, GJB2, HRH3, SLC1A2, MEGF10, PKP3, ICA1, CADM1, FOXC1, H3C15, MUC21, BAZ2A, SPTLC1, SAMD12, PATJ, COL28A1, RBL1, KCNC3, PPARG, EHF, AUH, EPB41, SERPINB3, MARVELD2, KRT8, CXADR, CASP8AP2, C1orf210, HSPA1A, CST1, MKRN2OS, ANKRD18B, KMT5B, H3C7, USP34, LMBRD1, VANGL2, AK8, ARAP2, SOWAHB, H3C14, CD46, AGR2, H3C10, ABCA5, VPS13C, PCDH1, KCNH6, PRB3, ATAD2, TRIM33, BCAS3, TASOR2, KRT6C, NUP214, ZNF589, COBLL1, PRKCZ, SMC5, KRT5, SETD5, RUFY2, SLC26A5, ARHGAP32, SKAP2, TUBB8, H2BC13, CCSER1, MSMB, VPS13B, CBLB, CRYBA2, NET1, ABTB3, MECOM, TSPAN15, ANKRD36C, UTRN, ERP44, CADM2, NEK5, CNKSR1, H2BC4, PCDHAC2, SHPRH, WNK1, TAS2R43, TBX4, STX19, KRT18, YLPM1, TTK, CEP128, EPHB6, MED12, NCALD, FOLH1, SLC5A9, SHROOM3, DSC2, ALDH3B2, DOP1B, PKIB, SPRR2A, NR5A2, RGPD6, PTTG2, ZNF587B, NPIPA3, SPINT1, HSP90AA1, ZFP62, CCNL1, KRT16, COBL, MACROH2A2, LOC102724197, CALR3, BRAF, KLK15, GRHL1, ARID1A, GON4L, CARD10, WDR36, TRRAP, POLR3A, NCMAP, TAB2, PRP4K, EDN1, MUCL1, NPIPB13, GP2, ZNF91, SMARCA5, RASSF6, KIF1A, INTS8, CHD1, SPTSSB, TCERG1, AGAP4, MKI67, GRIN3A, NSD1, DPYSL3, MMP3, NUP155, EIF4G1, NBN, MAP7, UBAP2L, FAM171A1, METAP1, RBM39, RFPL2, PCDHB11, ERBB3, RPS6KA3, PPP1R1B, UBR5, SPG11, OCLN, RANBP2, SLCO5A1, FOXD3, DPM1, NBPF9, PPID, PLGLB2, ZMYND8, ZNF384, SCAF4, ZFC3H1, DMXL1, MACF1, USP7, SPP1, KIF13B, RAB3B, TPD52, ASH1L, LIX1, UTP4, GGT6, AASDH, LRBA, TAF15, ALCAM, ASCC3, EPCAM, H2BC8, CDK5RAP2, KIF12, MYO1D, H2AC8, TTC21B, GLDC, DCAF17, PPP1R9A, TBX10, TRIM21, TRPS1, CTAGE6, S100A8, RGPD1, SPDYE21, CCDC88C, TMPRSS4, H2AC15, OR4F21, CD9, XRN1, UTP14A, TRIM68, COL17A1, TERT, H2BC6, CRNN, UPF2, HS3ST1, KSR2, CEP290, CCAR1, PLCH2, IL20RA, CATIP, DOCK8, C5orf63, RPRD2, USP43, H2AC13, GOLGA6L10, TDRD5, SNX10, PTCHD4, AQR, STIL, S100A9, CPD, PCDHA9, CEP295, RPS4X, ERCC6, SFTPA1, UPK1A, H2AC16, PPP4R3A, TJP3, FUT3, URI1, TMTC2, KDM7A, ZNF468, KRT83, ARID2, SMIM22, SPTBN5, FRMPD2, TENM1, NBPF15, RASGRP1, FNBP4, TAS2R30, PI3, ASAP2, TGFBR1, KRT6B, SGPP2, RABGAP1, CD2AP, GJC3, SMPDL3B, ZNF594, PAPOLA, H2BC15, PEX1, SV2C, ENOSF1, FXR1, SLC44A5, SETX, ANAPC1, PPP1R14D, FREM1, LYPD6B, TFAP2C, GJB1, ITCH, ABCA13, LDLRAD1, CNGA1, PARG, USP9X, H2AC6, H2AC14, UMODL1, ULBP1, ZNF143, ACP4, SPRR3, OR51E1, CTAGE9, TRAPPC8, RNF2, CLGN, PLEC, MPZL3, DTX1, TAS2R3, ZNF638, PCDHA12, CWH43, CCDC68, SCAF8, NUP62CL, SOX18, STRBP, NALF2, WASF3, BDP1, RPGRIP1, REN, TDRD1, TAS2R46, DOP1A, FAM120A, ANK3, RBM11, H1-6, CLASRP, ANKRD36B, FRAS1, ZSWIM5, TBC1D30, MIA2, SORBS2, PTK2, ATXN7, EDAR, SPACA9, TCIM, DSG1, CRACDL, POU5F1B, MT1F, TMEM176B, SLITRK5, LRRC63, EML1, ZNG1E, CXCL1, NPIPB3, CYB5A, TBC1D15, DNAH9, PDGFB, BEND4, TNS4, CDK6, DACH1, KCNJ12, BEX4, ESRP1, ELP1, H1-4, FA2H, CNTN3, DICER1, YTHDC1, CSDE1, NANOGP8, ATF7IP, SHISA2

Column: Table_8.xlsx-Under_expressed_genes-Gene_Name
Caption: (C1022, C901, G266 and PCU-012) compared to cluster 1 (PCU-018) ( Figure 3B , **Supplementary Table 8**)  List of differentially expressed genes  Click here for additional data file
Genes (1235): TAP1, ACSM2B, CPZ, PCLAF, GALNT15, PI4K2A, HAS3, PRAC2, C1orf50, LAMA4, NRGN, SECTM1, KIF25, SEMA3B, ARHGAP23, ZNF316, POLR2M, SMIM10, NEDD8, PLN, ANKRD2, RARG, LGALS3, RENBP, LHFPL2, SNAP47, KCNMB2, PROB1, FMO1, ARL5A, LRRC2, C1QTNF1, RNF185, CNPY4, COL1A1, ELN, LRRN4CL, SPOCD1, PDCD1LG2, NPEPL1, PSMA1, SLFN12L, GPX8, ARSA, EFNA3, JPH4, KY, MYCBP, TIMP3, MRPL41, COL7A1, TMEM9, NRSN2, AURKAIP1, UQCR11, LRRC32, SHISAL2A, PTGER2, COL6A3, ICAM5, MAMDC2, MGARP, BTN3A3, TCN2, KCNJ5, UNC45A, EMILIN1, MBD3, CHST12, TMEM203, IL22RA1, FAM240C, HIC1, ALDH3B1, HOXB2, VIM, TIMM10B, FAM162B, ASTN1, EXTL1, IGFBP5, BRD3OS, MCRIP2, TULP1, AKR1C1, KCNE4, CARNS1, SCARF2, KCP, EMX1, CYP3A5, IER3IP1, REX1BD, MMP2, TEX36, TENT5C, RAB31, RCAN2, C1QTNF4, ZBTB20, RHBDD3, ANGPTL2, MOB4, LMF2, HLA-B, ARL6IP1, MKX, C10orf71, CBR1, DNAJC4, ANKRD9, CLIC4, MMP24OS, TMEM151B, SAMD14, AVPR2, TMEM26, RIMS3, APOBEC3G, APOL3, ZNF580, SLC16A3, ABHD8, DAAM2, MVP, GRIP2, TATDN2, GPC2, NPR1, ADO, CRIP1, PLAT, RBM20, C22orf39, CCDC8, PSMG3, KRABD2, COL11A2, HLA-DPB1, LMCD1, THBS2, S100A16, MRPS17, SSPN, AXL, SFT2D3, ZNF385A, ZNF219, PPAN, NOL12, METRN, HSPB6, PAK3, CEBPD, ABHD4, RNF112, KIAA0930, NAT14, TEX261, HYAL2, MRPL30, IGFBP4, HTRA1, FGL1, CORO6, ATP5F1D, WFDC2, FBXL12, SESN2, NUBP2, GFAP, GPRC5B, CTSC, PEDS1, HLA-DRA, UBTD1, IGFN1, B2M, HLA-A, KCNS1, IFITM1, CNP, CLDN23, FRMD8, GNA12, PDE7B, GPR4, C1orf122, HHATL, SLFN11, PRAF2, SULF1, CBX1, VXN, CPXM2, GFPT2, GPX7, MAP3K20, SGCG, NAB2, EOMES, CAMK4, RIPOR3, CDIP1, BMF, DLEU7, DIO2, PYY, POPDC1, UBE2V2, HSD11B1, TRIM63, FAM110D, ZNF728, RNF144A, PDXP, SULF2, RASSF4, SMTNL2, GNG5, RPS19BP1, LTB4R, PLD6, CENPX, KANK3, MYZAP, MIOX, PNMA8C, LIME1, C1QL4, SSBP4, RNF187, PNMA8B, TGFB1I1, TMDD1, ARPC5, SOD2, LAG3, BABAM1, SYT2, IFI6, XPNPEP2, CTSD, FGF10, MFAP4, PINLYP, SERPINF1, TRO, TUSC2, COL6A6, GGCT, VAMP5, CACNG4, TWIST2, MT-ND1, HS3ST2, ARSI, FXYD1, LZTS2, FAM180A, KCNIP3, HLA-DQB1, C5AR2, HTRA3, MT-ATP6, PGP, LBHD2, B3GALT6, TMEM119, ALG9, RAB42, NUDT3, RNF152, ZNF655, DYNLT5, ANAPC11, MTLN, WDR86, LRP10, HLA-DMA, ARHGAP20, KCNH1, C19orf25, TMEM215, MVB12A, SYNGR3, XAF1, LMO3, MT-ND4, ZNF729, KCNMB1, STING1, JOSD1, ZCCHC24, SDS, DEXI, MT-ND3, ADAMTS4, LGALS1, FGGY, CSNK1G1, GCOM1, EVI2B, ICAM1, MAT1A, ISLR, GRIK4, ZNF90, CENPB, IFNG, POMGNT2, HLA-DMB, IGFBP6, STX1B, ARL10, RRAGC, RASSF1, FOXO1, MT-CO3, FABP3, ST3GAL1, MYMX, GAS2L1, RTL8C, MRPS6, SYPL2, FEZ1, MYORG, SPRN, HRK, TIMM8B, VMA12, SPSB4, VSTM4, HYAL1, EFS, FLYWCH1, COL5A1, SNRPD3, ANTKMT, ADGRA2, RAB24, NEURL1B, SERPINH1, BIRC7, ZNF284, AVPI1, ZNF428, CPNE5, PCP4L1, RAB5C, WFIKKN2, KCNIP1, NR2F2, SNX22, GREM1, SGIP1, CYP27C1, FAM168A, COL14A1, SAMD9L, THY1, COPZ2, TCF19, FASTK, CYSTM1, MTMR7, MIEF2, CHRNB1, ZNF286A, LRRC17, AMMECR1, FAM107A, HLA-DPA1, SALL1, BCL7C, PLPP7, ERAP2, BATF2, BAK1, CD248, HFE, NAGS, HLA-DRB1, NKAIN3, SDSL, MSH5, CCDC13, COMMD4, ARHGAP22, FAT3, MT-ND5, MRGPRF, GBP6, MRPL55, CXCL13, MT-ND6, STOM, CEND1, CLIC5, SNX33, TM9SF1, TLNRD1, UQCRC1, ZBTB47, ATP6V1E2, SLC38A5, TRIL, NID2, CSNK1E, IGFBP3, CAVIN2, RMI2, HEYL, ZNF662, HOMER3, LZTR1, S100A3, ANXA6, NAGA, CBX7, PLEKHH3, ROM1, NIPAL4, CDKN1C, SDC1, CD59, IFITM3, LCP2, CHURC1, HLA-DQA1, COA4, P2RY2, B3GAT2, FAM110B, SLC16A8, BCL6B, NICOL1, ABHD14B, CLEC2B, ESPNL, IFI44L, KANK2, DUOX1, STOX2, PRDX5, C3orf18, LGALS9, FRAT2, ITPKA, UGP2, ALDOA, MBLAC1, DCLK1, COL21A1, JOSD2, CTSS, METTL24, CBX6, WDFY1, SLC16A12, KDSR, HIRA, FSCN1, CERS1, OLFML3, TMEM141, MRPL12, BIVM, CLIC2, TPP1, GJD3, HSPA12B, CPEB1, CDK5RAP3, OSR2, FGD5, PHYHD1, ZIC1, TMEM139, CA14, TVP23A, DUSP28, METTL26, BST2, IFFO1, SCAMP4, CHRDL1, TMEM35A, ACADS, TP53INP2, TAB1, LDOC1, TMEM132A, MT-ND2, MOXD1, MRGPRE, EFEMP2, CDK15, SYNJ2BP, C8orf82, SYNPO, PABIR1, ANKRD33B, TCF21, CAPG, SH2D6, DRC11, IFIT1, ASPA, KLHL21, PBXIP1, SFXN3, TCTA, TMEM200C, ISG15, CHRDL2, ADAMTS2, LMOD1, COPE, SORCS2, PEX39, ARHGEF18, PCBP4, NBL1, COL12A1, FRAT1, CAPN6, SOCS2, LRFN5, FHL2, KIRREL1, GALR1, ADRA1D, PIGBOS1, CPT1C, ZGPAT, ST3GAL4, CAV2, TMED1, ZBED3, DOCK2, ABCG4, PLEKHJ1, RHBDL1, VASH2, PRMT6, C1QTNF6, KCNJ4, ISG20, DKK3, PCDH10, GHDC, C17orf58, CTDNEP1, NPB, HLA-DQB2, MYL1, HCFC1R1, TMEM45A, GPR83, PIEZO2, LTK, TRIM11, ARPC1B, PRADC1, C1QTNF7, BGN, TP53I13, GIPC1, SPARCL1, RPP25, CRCP, APOL1, LAGE3, EGFLAM, DCAF8, CTSB, SGCA, PRCD, TNMD, C18orf32, UBL4A, RSAD2, KLLN, SPON2, INSIG1, C1orf226, RPP14, ATP6V1F, BMI1, ISOC2, HLA-DOA, EGLN2, GBP4, CDH11, CGAS, ANKRD45, BBLN, APOL2, RGN, TCF7L1, MOB1A, PRSS12, RSPO3, LGI2, GAL3ST3, PRORP, PPP1R3D, SPRING1, CALHM5, SH3PXD2B, COL3A1, CH25H, COL16A1, MYL9, CARD16, HMGN4, TUBB6, SCAND1, SPOCK2, FAM53B, FBN1, CISH, ROGDI, BMP4, PRDM6, MRC2, PPIC, CYB5D2, CAVIN3, TRDN, SPATS1, MGAT1, RSPO2, SLC22A17, SNAPC2, VAT1, CTSK, OMG, FAM240A, S100A4, CRB1, CCDC85B, F11R, F10, CLMP, LYNX1, PIMREG, ORAI3, ANGPTL7, SNCA, BPIFB4, GAS1, GSTK1, RFLNB, NPM2, C8orf88, ID3, JPH2, PLS3, SLC17A9, ALKBH6, MRPL34, ALPL, FOXF1, RASGRF1, CASP1, ZNF844, MSRB3, PCDH7, UBL4B, C7, GAREM2, ETV7, EPOP, TMEM233, SLC43A3, ARPIN, TMEM250, CCDC192, TMEM240, STEAP1B, TMEM255A, TGFB1, KIAA1755, COL4A1, LTBP4, CLEC10A, ZNF444, HEPH, IL15, DDX39B, PIK3CG, HPCAL4, FXYD5, ITPRIPL1, FIBIN, TIMM23B, SNTA1, ADPRS, ADAP1, ABCB5, PPDPFL, SLC8A1, PCDH18, GDF11, VPS33A, ASB11, KAZALD1, HAPLN3, MARCKSL1, C11orf68, CSRP2, ESRRA, SPARC, FBXL15, BOLA1, GJA1, AP5S1, MT1A, FZD2, PMF1, PYGM, ABI3BP, ADAM12, GASK1A, PRPH, EPSTI1, DDIT4, H1-10, CPXM1, MCRIP1, GNG11, CBARP, PYCR2, MT-CYB, VWA1, LGI4, BLCAP, BTNL9, MXRA8, CPA6, NAGLU, AKR1B1, HNRNPA0, CD38, ARPC1A, GPRC5A, FKBP8, HSD17B14, CNRIP1, CX3CL1, MRFAP1, P2RX2, PROS1, PIK3IP1, TMUB1, CCPG1, RRAD, ITLN1, ALDH1A2, SNN, EMILIN2, ASB2, MYO18A, CIITA, MRPL49, POU2AF3, AMDHD2, BORCS8, ARMCX3, TAPBP, SNRPB, FAM240B, ZNF385D, RNF26, ZIC4, IFI27L2, PCDH19, RPUSD1, BRAT1, PAGR1, C1R, RUNX3, FLNA, IL34, SPECC1L, OPA3, ADORA1, APOC1, ALX3, CHMP3, IFI27, CCDC80, GPX3, SMDT1, NCR3LG1, TSPO, MPP2, PGPEP1, CITED4, GNG12, SOCS1, RXRG, NYAP1, S100A6, TRIR, ALKBH7, FABP7, OASL, RCCD1, TMEM158, MMP23B, MCAM, TNFRSF12A, NME3, FAP, CA3, GPR150, B3GNT9, PCYT1B, GBP1, OMD, ENPP6, F7, CHST2, SDHD, CCDC28B, RNASEH1, FGF7, SERPING1, PLIN3, LCNL1, CTNND1, SLC66A2, DUSP3, CDPF1, DUOX2, RGS22, EMP3, UGT3A1, IL18BP, CAVIN1, ARPC4, SNPH, UBALD1, FGFR2, GXYLT2, MFGE8, GADD45A, RASGRP2, CYP3A4, PGM5, LYSMD4, MOG, CORO7, VPS18, PDLIM7, MMP14, MARVELD1, C19orf84, OAZ2, SRPX2, CLU, TWIST1, ACSM2A, CHST3, SH3BP5, SYDE1, NRG1, DCN, KTI12, ADGRD1, ADRA1B, SFRP2, ITPRIPL2, PTGER1, BLOC1S3, STOML1, PSMB9, SV2A, PODN, PHYHIP, ACTA2, CRELD2, COL6A1, JTB, GRN, PARP6, SH3BGRL3, SSTR1, SHPK, TMEM140, RAB3IL1, FAM216B, GLI1, RTL6, WBP1L, FN1, APOBEC3C, SLC39A3, ALKBH4, TMEM150C, PRDX2, PANO1, CYGB, GNPDA1, TGFBI, ACSM5, IFIT2, FNDC1, RERG, XKR3, GBP2, CHD4, MT-CO1, PTGDS, TSSC4, TBCEL, IFIT3, TMEM200B, ACHE, PDGFRB, SNX8, JAZF1, FNDC10, TEX264, IRAG1, ATP1B2, FZD7, TLX2, SLC16A11, PABPN1, GPNMB, LLPH, TMEM74, CCDC51, DDR2, BNC2, ASPRV1, HAAO, RPRM, STAC2, CSF1, MRPL15, CLDN5, OGN, WDR82, SPHK1, ZNF853, RHOA, MESP2, SGCD, LZTS1, KRTCAP2, ITLN2, NAT16, PVALB, COL4A2, DGCR6, COMTD1, USP2, EIF1, GAL3ST4, LRRC52, CPVL, COL15A1, SLC35F6, DPT, APOE, TRIM56, ZNF8, SLC33A1, REC8, ZNF747, GPR162, ARMCX1, HIGD2A, MXRA7, INAFM1, SLC25A10, MASP1, DIRAS1, MMP17, OXLD1, TEKT5, ZNF395, LRRC61, TBC1D10A, DUOXA2, SLC25A44, PPY, TPGS1, GYPC, CYS1, GBP5, KLHDC7B, SYT14, FBXO17, CGGBP1, DCC, MED17, PRRX1, CD74, INHBA, RFTN1, FAM20A, ISY1, ACTG2, NXPE3, SPIB, ARHGAP4, PLAAT5, CSDC2, TNFRSF8, KLF8, MAPK11, LHFPL4, NR2F1, FRZB, MYO3A, PMEL, BEND6, MT-CO2, RARRES2, RPS6KA4, TWF2, PARP3, IFI35, ANO5, P2RX7, PRRT2, AP5Z1, ZNF414, AEBP1, ITGA5, BORCS7, TAP2, TMEM60, HR, CDKN2A, CIMAP1B, TSR3, ACP5, IBA57, RCN3, NREP, PCOLCE, LOXL1, NGRN, ATP5F1A, IHO1, NME2, PPTC7, PILRB, NECAB2, RGMA, CAV1, FRMD7, G0S2, KLHDC8B, RHOQ, ATP6V0E2, PPP1R3E, GET3, GPR137, SHOX2, HLA-F, FAM234A, DACT3, HLA-E, APOL6, TYMP, ADM2, TMED7, SRSF1, OLFML2B, SLC25A23, PPP3R1, MARCHF2, ADAMTS7, HTR2B, SENP3, HNRNPUL2, ARF3, EHD2, CFAP95, RASL12, INSYN1, SDF2L1, PDGFRL, CIDEA, C4B, ECM1, INKA1, UPP1, SPON1, HLA-G, PIK3R3, MAFG, AP3S2, PLAAT4, PLCD3, MROH7, CCR1, PAM16, ABCC9, IL33, TMEM115, MTFR1L, MBP, DNAAF10, TMEM129, TRIM69, CTXN3, LOXL2, VAMP2, KIFC3, VPS9D1, TRIM61, RNF175, HSPB7, RND2, RTP4, STX16, CARHSP1, INAFM2, CDC42EP3, COX7A1, MICOS13, TUG1, LAMP5, DUSP15, SCPEP1, LRRC57, EVX1, RHOF, TMEM127, EVI2A, STON1, ARHGAP19, PGM2L1, SOD3, RSPO1, TMEM72, MGP, ST6GALNAC3, QPRT, IGSF10, OLFML1, GUK1, RAB13, PLEKHO1, MSC, CSPG4, HIGD1A, DTD1, KIAA1614, SLC15A3, SOX15, AKAP19, PYGO2, C1orf216, SYNPO2, GCHFR, IRF5, CUEDC2, NFKBIE, NXPH4, GSTM5, LEFTY2, COL1A2, MYOZ3, ZNHIT2, COPS8, ALPK3, RIMS4, SMIM7, LIPE, ZFP91, PCSK1N, LIMD2, IL17B, SLC20A2, COL11A1, TAGLN, ALDH1B1, TMEM64, NBDY, SELENOM, NECAB1, ZBTB8A, SBSPON, GPSM3, POPDC3, PHETA2, IGFBPL1, TRIP6, TMC3, OAF, MLC1, PRR13, C2, LRFN4, BAD, SELENOH, CMKLR2, CCR10, SCN2B, FBXO10, MEDAG, B4GAT1, ISL1, LAYN, SFRP4, MT-ND4L, TOR4A, TIMP2, SHC3, TNFSF13, TRIM47, CATSPERT, RTN4RL2, TSLP, BTN3A2, SMIM10L1, FLNC, ORAI2, MRPL38, DYRK2, NPW, COMMD7, ASIP, DLG2
